Paper: PMC11984722
Gene lists read by software from the paper's tables and supplementary files (Rummagene). Names were converted to human gene symbols, whatever the organism studied; row order is not kept.

Column: ppat.1013016.s001.xlsx-Tab_A_DE-DE-V-F_hits-GeneName
Genes (219): AAAS ABL1 ADGRV1 AGAP9 AHNAK2 AKAP11 ALS2 ANK3 ANKRD26 ANKRD30B AOPEP ARHGAP30 ARHGAP35 ARHGAP5 ARMC2 ARMH4 ATG2B ATP6V0A1 BAZ1A BEND4 BEND5 BMF BMS1 BUB1B C10orf71 C2orf80 CACNA1D CCDC117 CENPF CEP350 CEP95 CFAP44 CIMIP4 CLCA1 CNKSR1 CRACR2A CSMD3 DCLK2 DCX DENND1A DEUP1 DICER1 DMXL2 DNAJB2 DNAJB6 DNAJB7 DNAJC6 DNMBP DOCK4 DSP DST EEIG1 EFHB EIF4G3 ENAM EPC1 ERBIN ERCC6L2 FAM111A FAM117A FAM131C FAM161B FAM193A FAM193B FBF1 FGL2 FOXG1 FOXN1 FSD2 G3BP1 G3BP2 GAB3 GOLGB1 GRHL3 GRSF1 GTF2IRD1 GTSE1 HECW2 HERC5 HIVEP1 HIVEP2 HMCN2 HOXB2 HOXD9 HRC HYDIN IL17RA INPP4A ITPRID1 KANSL1L KCNE2 KCNU1 KCP KDM3B KIAA1614 KMT2C LIPI LSM14A MAP9 MARF1 MEDAG METTL25 MGST1 MIA2 MOAP1 MOB2 MORC3 MPEG1 MPHOSPH8 MRGBP MRPS24 MTA1 MYT1L NFIX NHSL2 NIN NOS1 NRCAM NRG4 NRK NUP205 ODAPH OXR1 PASK PAXBP1 PCLO PER1 PER2 PER3 PHTF1 PIKFYVE PITPNM1 POLD3 POLR2A POPDC1 PPP1R3D PPP3CB PRRG1 PRRG4 PSD PSD3 PTPN20 PTPN3 RASA3 RASGRP3 RBM20 RBM27 RBM44 RBM6 RETREG1 RFNG RHBDF1 RHBDF2 RIOK1 RPAP3 RREB1 RSRC2 SAMD14 SAMD15 SAP25 SCAF8 SEC24B SETX SHROOM1 SHROOM3 SIN3B SLC9A1 SPRED2 SRCAP STAT5A STK3 STK4 STRN4 TAF4 TAGAP TBC1D7 TESPA1 TGFBR3L TICAM2 TICRR TJAP1 TMEM232 TPR TRIM23 TRIM34 TRIP11 TRMT9B TRPC5 TTBK2 TTC36 TTC39B UHRF1 USP37 USP40 USP47 USP9X USP9Y VCAN VWA3B VWF WAPL WDR44 WDR87 WWC1 XIRP2 XPO4 ZBTB45 ZDHHC6 ZFR2 ZFYVE16 ZNF267 ZNF304 ZNF341 ZNF417 ZNF560 ZNF587 ZNF638 ZNF671 ZNF772

Column: ppat.1013016.s001.xlsx-Tab_B_DE-V-F_or_DE-x-V-F_hits-GeneName
Genes (1489): AAAS AATF ABCA10 ABCA13 ABCA6 ABCA9 ABCD3 ABCG2 ABI3 ABI3BP ABL1 ACADL ACBD4 ACTL10 ADAMTS18 ADAMTS19 ADAMTS2 ADAMTS20 ADAMTS4 ADAMTS7 ADGRE3 ADGRF5 ADGRG4 ADGRV1 ADM5 AFG2B AGAP9 AGBL3 AGFG1 AHCTF1 AHNAK AHNAK2 AK5 AKAP11 AKAP12 AKAP3 AKAP6 AKAP9 ALDH2 ALKBH3 ALPK1 ALPK2 ALS2 ALX1 ALX3 AMER3 AMPD1 AMPD3 ANAPC16 ANGPT2 ANGPTL5 ANK3 ANKRD11 ANKRD12 ANKRD13C ANKRD24 ANKRD26 ANKRD30B ANKRD34A ANKRD60 ANKS4B ANOS1 AOPEP AP1AR AP2A1 AP2A2 APC APC2 APOB AQP9 ARC ARCN1 AREL1 ARFGEF3 ARHGAP10 ARHGAP12 ARHGAP21 ARHGAP27 ARHGAP30 ARHGAP32 ARHGAP33 ARHGAP35 ARHGAP4 ARHGAP40 ARHGAP45 ARHGAP5 ARHGEF11 ARHGEF5 ARID1B ARL10 ARMC2 ARMC3 ARMH4 ARNT ARNT2 ARRB1 ARRB2 ARRDC1 ASB10 ASCC2 ASCC3 ASH1L ASH2L ASIC3 ASPRV1 ASZ1 ATAD5 ATG2B ATG4D ATP6V0A1 ATP6V0A4 ATP8B2 AWAT2 AXL B4GALNT3 B4GAT1 BAZ1A BBS5 BCAP31 BCOR BCORL1 BEND4 BEND5 BEND7 BICC1 BLTP1 BLTP3A BMF BMP10 BMP2K BMS1 BOD1L1 BOP1 BRCA1 BRCA2 BRD2 BRD3 BRD4 BRD7 BRDT BRIX1 BSPH1 BTBD10 BTBD8 BTNL9 BUB1B BUD13 BUD23 C10orf71 C10orf90 C12orf56 C12orf60 C12orf71 C19orf44 C1S C1orf185 C1orf21 C21orf91 C2orf80 C3orf52 C8orf76 C9orf50 CABLES2 CABP7 CACNA1C CACNA1D CACNA1I CACNB1 CALCOCO2 CAPRIN1 CASP8AP2 CAT CBLB CBX2 CBX4 CBX6 CBX7 CC2D2B CCBE1 CCDC117 CCDC136 CCDC17 CCDC181 CCDC195 CCDC22 CCDC30 CCDC59 CCDC62 CCDC88A CCHCR1 CCNA1 CCR6 CD3D CD40LG CD46 CD6 CD93 CD96 CDC37L1 CDC42EP1 CDC42EP3 CDCA2 CDCA3 CDH2 CDH3 CDK19 CDK5RAP1 CDK8 CDK9 CDR2 CDSN CDYL2 CENPE CENPF CENPT CENPU CEP104 CEP170 CEP20 CEP290 CEP350 CEP57L1 CEP95 CERS5 CERS6 CFAP100 CFAP36 CFAP43 CFAP44 CFAP69 CFAP73 CFHR1 CFHR2 CFHR5 CHD3 CHD4 CHD6 CHFR CHL1 CHRDL1 CHRM2 CHRM4 CHRNE CHST14 CHTF18 CIBAR1 CIDEC CILP2 CIMIP4 CIMIP6 CLASP1 CLCA1 CLEC19A CLHC1 CLTB CMYA5 CNDP1 CNGA1 CNKSR1 CNKSR2 CNTRL COL15A1 COL4A3 COL4A6 COL6A3 CORO2A CPEB2 CPED1 CPN2 CR1 CR1L CRACR2A CRACR2B CRCP CRELD1 CRIM1 CSDE1 CSF1 CSF2RB CSF3R CSMD1 CSMD3 CSNK1E CSPP1 CT45A1 CT45A10 CT45A2 CT45A3 CT45A5 CT45A6 CT45A7 CT45A8 CT45A9 CTCF CTDSPL2 CTNNAL1 CTTN CTTNBP2 CUEDC2 CUL4A CXXC1 CYTH4 DAAM1 DAB1 DAPK1 DBNDD1 DBNDD2 DCBLD2 DCHS2 DCLK2 DCLRE1C DCP1A DCX DDIAS DDN DDX11 DDX27 DEAF1 DEDD2 DENND1A DENND4C DEPDC1 DEPDC1B DEUP1 DEXI DGCR2 DIAPH1 DICER1 DIDO1 DIP2B DIP2C DISP3 DIXDC1 DLC1 DLGAP1 DMRT3 DMRTA1 DMRTA2 DMXL2 DNAAF1 DNAH11 DNAH14 DNAH3 DNAH5 DNAH6 DNAH8 DNAJB13 DNAJB2 DNAJB6 DNAJB7 DNAJC6 DNMBP DOCK4 DOP1A DRD5 DRGX DROSHA DSCAML1 DSN1 DSP DST DTNBP1 DYNC1LI2 DYNLT2B E2F1 E2F4 E2F5 ECPAS EDIL3 EDN2 EEF1AKMT3 EEIG1 EFCAB11 EFHB EFNA5 EFNB2 EGFL6 EGLN1 EHBP1 EHD3 EIF1AX EIF1AY EIF3C EIF3CL EIF4G3 ELF1 ELF2 ELSPBP1 EML1 EMX1 EMX2 ENAM ENGASE ENTPD8 ENTREP1 ENTREP2 EOLA1 EOLA2 EP400 EPAS1 EPC1 EPN1 ERBB2 ERBIN ERCC6L ERCC6L2 ERF ERICH6 ESS2 ETV3L EVC2 EXO1 EYA2 EZH1 EZHIP F2RL1 F8 F9 FAAP20 FAF1 FAM111A FAM117A FAM131C FAM149A FAM161B FAM170B FAM171A1 FAM178B FAM181B FAM186B FAM193A FAM193B FAM209B FAM217A FAM240A FAM240B FAM53A FAM9B FANCA FANCD2OS FASTKD5 FAT4 FBF1 FBL FBN1 FBN2 FBXL13 FBXO16 FBXO41 FBXO45 FCHSD2 FER1L5 FGD5 FGFR1 FGFR2 FGFR3 FGFR4 FGL2 FHAD1 FHL5 FMNL2 FMNL3 FOXF1 FOXG1 FOXM1 FOXN1 FOXQ1 FREM2 FRMD7 FRMPD4 FSCB FSD2 FSIP2 FST FYCO1 G3BP1 G3BP2 GAB3 GABRR2 GAK GALNT13 GARRE1 GATA2 GCC2 GCSAML GDF10 GDI1 GFRA1 GIGYF2 GJA4 GK5 GKN2 GLCCI1 GLCE GLIS3 GLS GOLGA1 GOLGA4 GOLGA6A GOLGA6D GOLGB1 GOLM1 GP6 GPAT3 GPR149 GPR152 GPRIN1 GRHL1 GRHL3 GRID2 GRPEL2 GRSF1 GSE1 GTF2I GTF2IRD1 GTF3C1 GTF3C3 GTSE1 GUCA1A GZF1 H2BK1 HACE1 HDGF HDGFL1 HDLBP HDX HECW2 HERC1 HERC5 HIC1 HIF1A HIVEP1 HIVEP2 HLA-DMA HMCN2 HNRNPF HNRNPH2 HNRNPUL2 HOOK1 HORMAD2 HOXB2 HOXD9 HPS6 HRC HRG HRNR HSD17B1 HSF5 HTATSF1 HYDIN ICAM2 ICAM5 IER5 IFT27 IFT38 IGF1R IGHMBP2 IGSF3 IGSF9B IHO1 IL10RB IL12B IL17RA IL5RA ILDR2 INCA1 INF2 INPP4A INSM2 INSR INTS1 INTS15 INTU IPMK IRF8 IRX4 ISCA1 ISM2 ITIH1 ITPK1 ITPR3 ITPRID1 ITPRID2 ITSN1 IVNS1ABP JADE1 JADE2 JADE3 JAML JHY KANSL1L KAT6B KATNIP KCNE2 KCNIP1 KCNJ11 KCNK10 KCNK5 KCNMB4 KCNN1 KCNQ2 KCNQ3 KCNRG KCNU1 KCP KCTD12 KCTD16 KDF1 KDM3B KHNYN KIAA0232 KIAA0753 KIAA1210 KIAA1549L KIAA1614 KIF26B KIF27 KIF9 KIR3DL2 KLF5 KLHDC8A KMT2A KMT2C KMT2D KNL1 KNTC1 KPRP KRABD4 KRT16 KRT40 KRT78 KTN1 L3MBTL3 LAMA2 LAMB4 LEO1 LHX1 LHX5 LIG4 LIN28B LIPH LIPI LMAN2L LMF1 LMTK1 LMTK2 LNX1 LONP1 LPIN1 LPIN2 LPIN3 LRP1 LRP2 LRRC37A3 LRRC41 LRRC53 LRRC72 LRRFIP1 LRRFIP2 LRRIQ3 LRRK2 LRTM3 LSM14A LUZP1 LUZP2 LY9 LYVE1 LZTR1 MACF1 MACIR MAD1L1 MAEA MAGEA12 MAGEA2 MAGEA3 MAGEB10 MAGED4 MAGI3 MAP2 MAP3K1 MAP3K11 MAP3K7CL MAP4 MAP4K4 MAP7D2 MAP7D3 MAP9 MAPK4 MAPKAP1 MAPKBP1 MARF1 MARVELD2 MASP2 MAST4 MAT1A MBD1 MBD3 MBD4 MBD5 MBP MC3R MC4R MC5R MCM3 MCM3AP MCTP1 MECOM MED1 MED10 MED12L MED14 MEDAG MEIOC METTL25 MEX3D MFAP1 MFGE8 MFN1 MFNG MFSD2A MGA MGST1 MIA2 MIA3 MICAL2 MISP MKI67 MLXIP MN1 MNMIP1 MOAP1 MOB2 MORC3 MPEG1 MPHOSPH8 MPP3 MRAP2 MRGBP MROH1 MRPL30 MRPL38 MRPL50 MRPS24 MSANTD2 MSL1 MSR1 MTA1 MTF1 MTSS2 MTUS1 MTX1 MUC15 MUC17 MUC4 MUS81 MUSTN1 MXRA5 MYBPC2 MYBPC3 MYCBP2 MYO18B MYO7B MYO9B MYOM1 MYOZ1 MYT1L MZT2A MZT2B N4BP2 NBEAL2 NCAPH NCKAP5 NDNF NDUFA11 NDUFB3 NDUFS1 NEB NEBL NECAB3 NEK1 NEO1 NETO1 NETO2 NEUROG1 NFE2L1 NFE2L2 NFIX NFKB1 NFKBIA NHS NHSL1 NHSL2 NIBAN1 NID2 NIN NKPD1 NKTR NLRP2 NNAT NOS1 NOTO NOXA1 NPAS1 NPAS3 NPNT NPY4R NPY4R2 NQO2 NRCAM NRG4 NRK NRSN2 NRXN2 NSL1 NUAK2 NUGGC NUMA1 NUP107 NUP205 NUP58 NVL NWD2 NXN NYAP1 NYNRIN ODAPH OFD1 OR10A7 OR10J1 OR10Q1 OR10W1 OR10Z1 OR2AJ1 OR2C3 OR4D2 OR4E2 OR4F15 OR4F6 OR5B17 OR6C6 OR6C74 OR6N2 OTOL1 OTUD4 OXR1 P2RX7 P2RY8 PACS2 PADI1 PALB2 PALLD PANX1 PAQR7 PARM1 PARP14 PARP6 PARVG PASK PAX2 PAX5 PAXBP1 PCDH10 PCDHGA12 PCLO PCMTD2 PCNX2 PCSK1 PDCD7 PDE8B PDGFB PDLIM2 PDS5B PDXDC1 PDZD8 PER1 PER2 PER3 PEX13 PFDN4 PGCKA1 PHF13 PHLDB2 PHLPP1 PHOX2A PHOX2B PHTF1 PICALM PICK1 PIERCE2 PIK3C2B PIKFYVE PIP5K1B PITPNM1 PKHD1 PKN2 PKP2 PLA2G6 PLAC1 PLEKHA6 PLEKHG2 PLEKHG3 PLEKHM2 PLIN4 PLK4 PLXNB2 PMCH PML PNOC PNPLA5 PODXL PODXL2 POLD3 POLI POLR1F POLR2A POLR2D POLR2I POM121L2 POMZP3 POPDC1 POU2F3 POU5F1B PPARGC1B PPFIA4 PPP1R13L PPP1R3D PPP1R9A PPP1R9B PPP2CA PPP3CA PPP3CB PPP3CC PPWD1 PRDM10 PRDM2 PRKAB1 PRKAB2 PRKCA PRKCE PRMT2 PRMT2IP PROC PRPF3 PRPF4 PRR14 PRR14L PRR22 PRR23A PRR23B PRR23C PRRC2A PRRG1 PRRG2 PRRG3 PRRG4 PRRT3 PRUNE1 PRUNE2 PRXL2A PSD PSD3 PSEN2 PSMD12 PSMD14 PSMD7 PSME1 PSME2 PTH1R PTPN13 PTPN20 PTPN3 PTPN4 PTPRC PTPRO PTPRZ1 R3HCC1L RAB11FIP3 RAB11FIP4 RAB3GAP1 RABGAP1L RAD17 RAD50 RAD51AP2 RAF1 RALGAPA1 RANBP2 RAP1GAP2 RASA3 RASEF RASGRP2 RASGRP3 RASSF6 RBM19 RBM20 RBM24 RBM25 RBM27 RBM44 RBM6 RBP3 RECQL4 REDIC1 REPS1 RETREG1 REV1 REV3L RFC1 RFLNA RFNG RFTN1 RGS12 RHBDF1 RHBDF2 RHCE RHD RHOXF1 RHPN1 RIF1 RIMBP3B RIMBP3C RING1 RINT1 RIOK1 RIPOR3 RLF RNASE9 RNF10 RNF103 RNF2 RNFT2 RNLS RNPC3 ROBO4 RP1 RP1L1 RPAP3 RPN2 RPS14 RPS2 RPS6KA6 RPTN RRAGC RREB1 RRM2B RRP36 RSBN1L RSPH4A RSRC2 RTL1 RUBCNL RWDD2B RYR2 S100B S100P SACK1H SAMD13 SAMD14 SAMD15 SAP25 SARM1 SASH1 SBF2 SBSN SCAF8 SCG2 SCGB2A2 SCN1A SCNN1A SCRN1 SCYL2 SDAD1 SEC24B SEC62 SELE SENP2 SEPTIN7 SETBP1 SETD2 SETMAR SETX SF3B2 SGCB SGPL1 SGSM1 SGSM2 SGTB SH2B2 SH3BP5L SHANK2 SHISA6 SHOC1 SHROOM1 SHROOM3 SIAH1 SIL1 SIN3B SIPA1L1 SIVA1 SKA3 SLC10A6 SLC18B1 SLC19A3 SLC25A17 SLC25A27 SLC25A36 SLC26A2 SLC4A2 SLC4A3 SLC5A7 SLC9A1 SLC9A5 SLFN13 SLFNL1 SLK SMARCA2 SMARCA4 SMC2 SMIM40 SMPD1 SMYD5 SNCA SNCB SNCG SNRNP200 SNRNP25 SNX29 SNX31 SON SOS1 SOX11 SOX12 SOX30 SP100 SP140 SPACA4 SPAG9 SPATA22 SPATA31A1 SPATA31A3 SPATA31A5 SPATA31A6 SPATA31A7 SPATA31C1 SPATA31C2 SPATA6L SPEG SPIB SPINT1 SPMAP2L SPP1 SPRED2 SPTBN5 SRCAP SRFBP1 SRGAP1 SSH3 ST6GALNAC6 STAC2 STAC3 STAG1 STAG2 STAMBP STARD9 STAT2 STAT5A STIL STK3 STK38 STK4 STRIP1 STRIP2 STRN4 STX11 STX19 STX4 STXBP4 SUGP2 SUMO2 SUMO3 SUMO4 SUN1 SUN2 SUPT20H SUPT7L SURF6 SUSD5 SV2A SV2B SV2C SWT1 SYCE2 SYNCRIP SYNE1 SYNRG SYT10 SYTL5 TAF13 TAF4 TAF6L TAGAP TAS2R40 TASOR TASOR2 TAX1BP1 TBC1D8 TBCK TBXAS1 TCHH TDRD7 TEKT5 TERB1 TESPA1 TET1 TFAP2A TFAP2B TFAP2C TFAP2E TGFBR3L TGFBRAP1 THOC1 THOC6 TICAM2 TICRR TIMM44 TIPARP TIPE3 TJAP1 TM7SF3 TMCC1 TMEM120B TMEM131 TMEM139 TMEM175 TMEM176B TMEM232 TMEM236 TMEM247 TMEM35B TMEM71 TNFAIP8 TNS2 TOB1 TOP3B TOX4 TP53I11 TP63 TP73 TPR TRAF3 TRAF3IP3 TRAF4 TRAFD1 TRANK1 TRIM23 TRIM3 TRIM31 TRIM34 TRIM41 TRIM42 TRIM5 TRIM50 TRIM54 TRIM7 TRIM73 TRIM74 TRIM77 TRIM9 TRIP11 TRMT9B TRMU TRPC5 TRPM1 TRPM3 TRPM7 TRPV1 TRPV5 TSEN2 TSG101 TSLIG3A TSNARE1 TSNAX TSPAN32 TSPYL5 TTBK2 TTC21B TTC3 TTC36 TTC39B TTLL12 TTN TULP2 TULP3 TXLNA TXLNB TXNRD3 UBAP2L UBE2O UBQLN3 UBR5 UGT3A1 UGT3A2 UHRF1 UMPS UNC5D USHBP1 USP20 USP24 USP31 USP33 USP34 USP37 USP40 USP47 USP53 USP9X USP9Y UVRAG VAV1 VBP1 VCAN VDR VENTX VEZT VIL1 VIP VN1R5 VPS13B VPS13C VPS13D VPS51 VPS53 VPS54 VSIG10 VSIG10L VSIG8 VSIR VWA3B VWA5B2 VWF VXN WAPL WASHC2A WASHC2C WDCP WDFY3 WDR44 WDR87 WDR93 WNT7B WWC1 WWC2 XIRP1 XIRP2 XK XKR3 XPO4 XRRA1 YAE1 YIPF6 YTHDC1 YTHDF3 ZBED1 ZBTB11 ZBTB12 ZBTB17 ZBTB2 ZBTB20 ZBTB26 ZBTB38 ZBTB40 ZBTB45 ZBTB48 ZBTB49 ZC3H15 ZC3H18 ZC3H4 ZC3H6 ZC3H7B ZCCHC8 ZDHHC14 ZDHHC18 ZDHHC22 ZDHHC6 ZFHX3 ZFHX4 ZFP28 ZFP41 ZFP62 ZFPM1 ZFPM2 ZFR2 ZFX ZFY ZFYVE16 ZFYVE27 ZFYVE9 ZIC2 ZKSCAN8 ZMYM2 ZNF10 ZNF117 ZNF12 ZNF124 ZNF169 ZNF202 ZNF234 ZNF251 ZNF26 ZNF267 ZNF268 ZNF28 ZNF304 ZNF317 ZNF318 ZNF320 ZNF333 ZNF33A ZNF33B ZNF341 ZNF347 ZNF398 ZNF415 ZNF417 ZNF423 ZNF426 ZNF445 ZNF449 ZNF462 ZNF468 ZNF469 ZNF473 ZNF484 ZNF488 ZNF490 ZNF519 ZNF521 ZNF528 ZNF529 ZNF532 ZNF541 ZNF549 ZNF560 ZNF561 ZNF562 ZNF570 ZNF574 ZNF578 ZNF583 ZNF587 ZNF592 ZNF600 ZNF605 ZNF606 ZNF610 ZNF611 ZNF618 ZNF619 ZNF638 ZNF655 ZNF671 ZNF674 ZNF678 ZNF682 ZNF683 ZNF689 ZNF714 ZNF761 ZNF765 ZNF77 ZNF770 ZNF772 ZNF778 ZNF805 ZNF808 ZNF816 ZNF821 ZNF827 ZNF836 ZNF844 ZNF845 ZNF860 ZNF880 ZNF883 ZNF888 ZNF90 ZSCAN12 ZSCAN30 ZWINT ZZEF1

Column: ppat.1013016.s001.xlsx-Intact_RSK-RSK1
Genes (63): ACACA AKAP8 ATP12A ATXN3 BASP1 CCT4 CDC37 CDKN1B CFL1 CREB1 CSNK2B DDAH2 DGCR2 EEF2K EIF3B EIF4B ENAH FGFR1 FGFR2 FGFR4 FRK FYN GBP2 GRN HSP90AA1 HSP90AB1 HSPA5 HSPA6 HSPA8 IL17RA IRGC MAPK1 MAPK13 MAPK3 MAPT MASTL MISP MPP1 MXD1 NDFIP1 PHAX PKN2 PPM1G RPS6 RPS6KA1 RPS6KA2 RPS6KA3 S100A1 S100A2 S100A4 S100A6 S100B S100P SCLT1 SCRIB SRSF5 TIMCC TLK2 TTK USP9X VASP VCP YWHAB

Column: ppat.1013016.s001.xlsx-Intact_RSK-RSK2
Genes (93): AKAP9 ARK2N ATP5PF BAG2 BAG6 BARX1 CCAR2 CDC37 CSNK2A1 CSNK2A3 CSNK2B EIF3C FGFR1 FGFR2 FGFR4 FYN GBA1 GNAO1 GRAMD1A GRSF1 GSTK1 H1-3 H1-4 H2AC25 H2AC4 H2AC6 H2BC11 H2BC17 H2BC21 H2BC3 H3-3A H3-4 H3-5 H3C1 H3C13 HMGA1 HNRNPA1 HNRNPA1L2 HNRNPA2B1 HNRNPM HNRNPU HSP90AA1 HSP90AB1 HSPA5 HSPA6 HSPA8 HSPA9 HSPB1 HSPH1 HTR2A IL17RA IRGC KCNQ1 KLF11 LRRK2 MAPK1 MAPK3 MAPT MASP1 MCC MISP NDEL1 NEK6 NPM1 NTAQ1 NUCLEOLIN P2RY6 PABIR3 PCNA PDCD6IP PDPK1 PGAM5 PIK3R1 PKM PLD1 PPP6R2 PRKAR1A PRPS1 RBBP4 RET ROCK2 RPS6KA1 RPS6KA2 RPS6KA3 SF3B4 SMS SPRED2 STRADB TMEM139 TRIM11 TRMT9B USP9X ZMYM5

Column: ppat.1013016.s001.xlsx-Intact_RSK-RSK3
Genes (45): ALOX5 APP BRAF CDHR2 CSNK2B DLG1 FAT1 FGFR1 FGFR2 FLNC FYN GRSF1 HSP90AB1 IL17RA IPO7 IRGC KIF1A KLF11 MAPK1 MAPK13 MAPK3 MISP PDCD6IP PKM PPP1R9B PRKCA PRKCE PTGES3 RPL34 RPL7L1 RPS15 RPS6 RPS6KA1 RPS6KA2 RPS6KA3 RRP1B SCRIB SHANK1 SHROOM3 SLC25A1 SPRED2 STRADB TRIM11 USP9X ZMYM5

Column: ppat.1013016.s001.xlsx-Intact_RSK-RSK4
Genes (44): ADIRF CDC37 CDHR2 CEBPZ CENPB CLEC3B DDX18 DHX34 DNAJC13 DNMT1 ERG28 FBN3 FZD5 GGA2 H2AZ1 HMGN1 HSP90AB1 LMO4 MAP2K2 MAPK3 MASP1 MDC1 MED24 MICAL1 MKI67 MPP1 NF1 NOC2L NR4A1 OSGIN1 RBPJ RPLP1 RPS6KA6 RRP1B RXRA SAP30BP SPRED2 SPTBN4 SYNE4 TOP2A UFM1 WNK1 ZNF227 ZNF746

Column: ppat.1013016.s001.xlsx-Intact_RSK-All_RSKs
Genes (190): ACACA ADIRF AKAP8 AKAP9 ALOX5 APP ARK2N ATP12A ATP5PF ATXN3 BAG2 BAG6 BARX1 BASP1 BRAF CCAR2 CCT4 CDC37 CDHR2 CDKN1B CEBPZ CENPB CFL1 CLEC3B CREB1 CSNK2A1 CSNK2A3 CSNK2B DDAH2 DDX18 DGCR2 DHX34 DLG1 DNAJC13 DNMT1 EEF2K EIF3B EIF3C EIF4B ENAH ERG28 FAT1 FBN3 FGFR1 FGFR2 FGFR4 FLNC FRK FYN FZD5 GBA1 GBP2 GGA2 GNAO1 GRAMD1A GRN GRSF1 GSTK1 H1-3 H1-4 H2AC25 H2AC4 H2AC6 H2AZ1 H2BC11 H2BC17 H2BC21 H2BC3 H3-3A H3-4 H3-5 H3C1 H3C13 HMGA1 HMGN1 HNRNPA1 HNRNPA1L2 HNRNPA2B1 HNRNPM HNRNPU HSP90AA1 HSP90AB1 HSPA5 HSPA6 HSPA8 HSPA9 HSPB1 HSPH1 HTR2A IL17RA IPO7 IRGC KCNQ1 KIF1A KLF11 LMO4 LRRK2 MAP2K2 MAPK1 MAPK13 MAPK3 MAPT MASP1 MASTL MCC MDC1 MED24 MICAL1 MISP MKI67 MPP1 MXD1 NDEL1 NDFIP1 NEK6 NF1 NOC2L NPM1 NR4A1 NTAQ1 NUCLEOLIN OSGIN1 P2RY6 PABIR3 PCNA PDCD6IP PDPK1 PGAM5 PHAX PIK3R1 PKM PKN2 PLD1 PPM1G PPP1R9B PPP6R2 PRKAR1A PRKCA PRKCE PRPS1 PTGES3 RBBP4 RBPJ RET ROCK2 RPL34 RPL7L1 RPLP1 RPS15 RPS6 RPS6KA1 RPS6KA2 RPS6KA3 RPS6KA6 RRP1B RXRA S100A1 S100A2 S100A4 S100A6 S100B S100P SAP30BP SCLT1 SCRIB SF3B4 SHROOM3 SLC25A1 SMS SPRED2 SPTBN4 SRSF5 STRADB SYNE4 TIMCC TLK2 TMEM139 TOP2A TRIM11 TRMT9B TTK UFM1 USP9X VASP VCP WNK1 YWHAB ZMYM5 ZNF227 ZNF746

Column: ppat.1013016.s001.xlsx-BioGrid_RSK-RSK1
Genes (171): ACACA AGPAT1 AKT1 ALG5 AMHR2 AP2A2 AP2M1 AP3M1 AP4B1 AR ARAF ARHGEF11 ARHGEF12 ATM ATXN3 BAD CAPN1 CARHSP1 CASP7 CCT4 CDC37 CDC45 CDKN1B CFAP141 CFL1 CNDP2 COPG1 CREB1 CREBBP CSNK2B CTTN DDAH2 DDX50 DEPTOR DGCR2 DHX40 DLC1 DLG4 DNAJC11 DOCK4 DTNA EEF2 EEF2K EGFR EIF4H ERBIN ESR1 FGFR1 FGFR2 FLOT2 FRS2 FYN GBP2 GCLM GGA2 GINS2 GNS GOPC GORASP1 GORASP2 GRID2IP GRN GSK3B GSR HDAC2 HRAS HSP90AA1 HSP90AB1 HSPA1A HSPA5 HSPA6 HSPA8 HTRA1 ICMT IL17RA ILKAP INF2 INS IRGC KAT7 KRAS KYNU LAGE3 LDHA LDHB LIMK2 LMF2 LNX1 LTN1 MAGI1 MAGI2 MAGI3 MAP2K7 MAPK1 MAPK3 MAPT MAST1 MAST2 MASTL MISP MORC3 MPP1 MTPAP MVD MXD1 NCAPG2 NCLN NFKBIA NHERF2 NPEPPS NRAS NTRK1 ORC5 PAPOLG PARD3B PDCD4 PDZD7 PDZK1 PDZRN3 PDZRN4 PEPD PGD PHAX PHKG1 PLEKHA4 POLDIP3 PPM1F PPM1G PPP1R9A PTPN3 RAB27A RAB4A RAD21 RPS6KA1 RPS6KA2 RPS6KA3 RPS6KA4 RPTOR SCLT1 SHANK3 SHROOM2 SLC16A1 SNTA1 SNTB1 SNTB2 SNTG2 SNX27 SRSF5 STAT3 SYNJ2BP TAMALIN TAP1 TELO2 TIMCC TLK2 TMEM97 TOB1 TP53 TRRAP TSC1 TSC2 TTK TUBB3 UBE2T UBR5 USP9X VCP VPS52 WHRN YBX1 YWHAB

Column: ppat.1013016.s001.xlsx-BioGrid_RSK-RSK2
Genes (153): ADAM18 AGPAT1 AMHR2 AP2A2 AP2M1 APBA1 ARHGEF12 ATM ATP5PF BAG2 BARX1 BCAR1 CCAR2 CDC37 CLIP1 COPS5 CREBBP CSE1L CSNK2A1 CSNK2A2 CSNK2A3 CSNK2B CTBP1 CTNND1 DCP1A DFFA DGCR2 DNASE1L1 DOCK4 ECE2 EEF1AKMT3 EGFR EIF3C ESR1 FBXO7 FGFR1 FGFR2 FGFR3 FOXN2 FRS2 FYN GBA1 GDA GGA2 GRSF1 GTPBP1 GTSE1 H1-3 H1-4 H2AC25 H2AC6 H2AC8 H2AX H2BC11 H2BC17 H2BC21 H2BC3 H3-3A H3-4 H3-5 H3C1 H3C14 H4C16 HDAC2 HMGA1 HMGN1 HNRNPA1 HNRNPA1L2 HNRNPA2B1 HNRNPH1 HNRNPM HNRNPU HSP90AA1 HSP90AB1 HSPA1A HSPA5 HSPA6 HSPA8 HSPA9 HSPB1 HSPH1 IL17RA ILKAP IRGC KDELR2 KRAS LMF2 LTN1 MAPK1 MAPK14 MAPK3 MAPT MASP1 MISP NAPRT NDEL1 NEDD4 NFATC1 NFKBIA NHERF1 NHERF2 NME2 NPEPPS NPM1 NR2C2 NTAQ1 NTRK1 NUCLEOLIN P2RY6 PDCD6IP PDPK1 PEA15 PGAM5 PLEKHA4 PPP6R2 PRKAR1A PRPS1 PTPN3 RAC1 RASAL1 RBBP4 RHOJ RHOV ROCK2 RPL37 RPS6KA1 RPS6KA2 RPS6KA3 SCRIB SERBP1 SF3B4 SFXN2 SLURP1 SMS SNX27 SPRED2 SRC STAT3 STIP1 STRADB SUMO2 TGM2 TMEM139 TMPO TMPRSS4 TP53 TRAF2 TRIM11 TRMT9B UBE2D3 UTP18 YBX1 ZMYM5

Column: ppat.1013016.s001.xlsx-BioGrid_RSK-RSK3
Genes (165): ABI1 ACTR10 ACTR1B ADAM18 ADD3 ADGRL2 AGPAT1 AHCYL1 AHCYL2 AKIRIN2 ALG5 ALOX5 ALPL AMHR2 AP2M1 ATP1B3 BBS1 BCOR BYSL CAV1 CD99 CDC37 CDC42BPB CDCA3 CDKN1A CLPTM1L CPD CREBBP CSK CSNK2A2 CSNK2B CTNND1 CXADR DCTN3 DCTN5 DCTN6 DGCR2 DOCK4 DSG2 DVL1 ECD ECE2 EDA EEF1AKMT3 EFHD1 EFR3A ELMO2 ENTR1 EPB41L4B EPHA2 FAT1 FERMT2 FGFR2 FLNC FLOT2 FOS FRS2 FYN GLB1 GOPC GRSF1 GTSE1 HAUS1 HNRNPL HSP90AA1 IBTK IL17RA IPO7 IPO8 IPO9 IRGC IRS4 ITGB1 JUN KIF1A KIRREL1 KLHL25 KPNA3 LTN1 LTV1 MACF1 MAP2K7 MAPK1 MAPK3 MARCKS MARCKSL1 MCAM MISP MPP1 MPP7 MTMR1 MTPAP NAP1L1 NAP1L4 NAT10 NCAPG2 NECTIN2 NISCH NME2 NOS2 NOTCH2 NQO2 OCLN PAK4 PANX1 PEX5 PIK3R1 PIK3R2 PKP4 PLEKHA5 PPFIBP1 PPP2R5D PPP6R2 PRKAA1 PRKDC RANBP6 RICTOR ROR2 RPL34 RPS15 RPS6KA1 RPS6KA2 RPS6KA3 SBF1 SCRIB SHROOM3 SLC12A2 SLC1A5 SLC38A1 SLC38A2 SLC39A10 SLC3A2 SLC4A7 SLC6A15 SLC6A8 SLC7A5 SNAP23 SPRED2 SRPRA STEAP3 STK39 STRADB STXBP2 STXBP3 SUDS3 TELO2 THUMPD3 TP53 TRIM11 TRIM25 TSR1 TUBB3 UPF1 VAMP3 VANGL1 VANGL2 VIRMA VPS52 WASHC2C WDR6 YES1 YKT6 YTHDF1 ZCCHC3 ZMYM5

Column: ppat.1013016.s001.xlsx-BioGrid_RSK-RSK4
Genes (48): ADIRF APP CDC37 CEBPZ CENPB CLEC3B DHX34 DLAT DNAJC13 DNMT1 ERG28 FBN3 FLOT2 FZD5 GGA2 GRSF1 HSP90AA1 HUNK LMO4 LTN1 MAPK1 MAPK3 MASP1 MBP MED24 MICAL1 MPP1 NFYA NR4A1 OSGIN1 PQBP1 RBPJ RGPD1 RPLP1 RPS6KA6 RXRA SAP30BP SLC9A1 SMN2 SPRED2 SPTBN4 SYNE4 TRIM33 UBAC1 UBE2I UFM1 ZNF227 ZNF746

Column: ppat.1013016.s001.xlsx-BioGrid_RSK-All_RSK
Genes (432): ABI1 ACACA ACTR10 ACTR1B ADAM18 ADD3 ADGRL2 ADIRF AGPAT1 AHCYL1 AHCYL2 AKIRIN2 AKT1 ALG5 ALOX5 ALPL AMHR2 AP2A2 AP2M1 AP3M1 AP4B1 APBA1 APP AR ARAF ARHGEF11 ARHGEF12 ATM ATP1B3 ATP5PF ATXN3 BAD BAG2 BARX1 BBS1 BCAR1 BCOR BYSL CAPN1 CARHSP1 CASP7 CAV1 CCAR2 CCT4 CD99 CDC37 CDC42BPB CDC45 CDCA3 CDKN1A CDKN1B CEBPZ CENPB CFAP141 CFL1 CLEC3B CLIP1 CLPTM1L CNDP2 COPG1 COPS5 CPD CREB1 CREBBP CSE1L CSK CSNK2A1 CSNK2A2 CSNK2A3 CSNK2B CTBP1 CTNND1 CTTN CXADR DCP1A DCTN3 DCTN5 DCTN6 DDAH2 DDX50 DEPTOR DFFA DGCR2 DHX34 DHX40 DLAT DLC1 DLG4 DNAJC11 DNAJC13 DNASE1L1 DNMT1 DOCK4 DSG2 DTNA DVL1 ECD ECE2 EDA EEF1AKMT3 EEF2 EEF2K EFHD1 EFR3A EGFR EIF3C EIF4H ELMO2 ENTR1 EPB41L4B EPHA2 ERBIN ERG28 ESR1 FAT1 FBN3 FBXO7 FERMT2 FGFR1 FGFR2 FGFR3 FLNC FLOT2 FOS FOXN2 FRS2 FYN FZD5 GBA1 GBP2 GCLM GDA GGA2 GINS2 GLB1 GNS GOPC GORASP1 GORASP2 GRID2IP GRN GRSF1 GSK3B GSR GTPBP1 GTSE1 H1-3 H1-4 H2AC25 H2AC6 H2AC8 H2AX H2BC11 H2BC17 H2BC21 H2BC3 H3-3A H3-4 H3-5 H3C1 H3C14 H4C16 HAUS1 HDAC2 HMGA1 HMGN1 HNRNPA1 HNRNPA1L2 HNRNPA2B1 HNRNPH1 HNRNPL HNRNPM HNRNPU HRAS HSP90AA1 HSP90AB1 HSPA1A HSPA5 HSPA6 HSPA8 HSPA9 HSPB1 HSPH1 HTRA1 HUNK IBTK ICMT IL17RA ILKAP INF2 INS IPO7 IPO8 IPO9 IRGC IRS4 ITGB1 JUN KAT7 KDELR2 KIF1A KIRREL1 KLHL25 KPNA3 KRAS KYNU LAGE3 LDHA LDHB LIMK2 LMF2 LMO4 LNX1 LTN1 LTV1 MACF1 MAGI1 MAGI2 MAGI3 MAP2K7 MAPK1 MAPK14 MAPK3 MAPT MARCKS MARCKSL1 MASP1 MAST1 MAST2 MASTL MBP MCAM MED24 MICAL1 MISP MORC3 MPP1 MPP7 MTMR1 MTPAP MVD MXD1 NAP1L1 NAP1L4 NAPRT NAT10 NCAPG2 NCLN NDEL1 NECTIN2 NEDD4 NFATC1 NFKBIA NFYA NHERF1 NHERF2 NISCH NME2 NOS2 NOTCH2 NPEPPS NPM1 NQO2 NR2C2 NR4A1 NRAS NTAQ1 NTRK1 NUCLEOLIN OCLN ORC5 OSGIN1 P2RY6 PAK4 PANX1 PAPOLG PARD3B PDCD4 PDCD6IP PDPK1 PDZD7 PDZK1 PDZRN3 PDZRN4 PEA15 PEPD PEX5 PGAM5 PGD PHAX PHKG1 PIK3R1 PIK3R2 PKP4 PLEKHA4 PLEKHA5 POLDIP3 PPFIBP1 PPM1F PPM1G PPP1R9A PPP2R5D PPP6R2 PQBP1 PRKAA1 PRKAR1A PRKDC PRPS1 PTPN3 RAB27A RAB4A RAC1 RAD21 RANBP6 RASAL1 RBBP4 RBPJ RGPD1 RHOJ RHOV RICTOR ROCK2 ROR2 RPL34 RPL37 RPLP1 RPS15 RPS6KA1 RPS6KA2 RPS6KA3 RPS6KA4 RPS6KA6 RPTOR RXRA SAP30BP SBF1 SCLT1 SCRIB SERBP1 SF3B4 SFXN2 SHANK3 SHROOM2 SHROOM3 SLC12A2 SLC16A1 SLC1A5 SLC38A1 SLC38A2 SLC39A10 SLC3A2 SLC4A7 SLC6A15 SLC6A8 SLC7A5 SLC9A1 SLURP1 SMN2 SMS SNAP23 SNTA1 SNTB1 SNTB2 SNTG2 SNX27 SPRED2 SPTBN4 SRC SRPRA SRSF5 STAT3 STEAP3 STIP1 STK39 STRADB STXBP2 STXBP3 SUDS3 SUMO2 SYNE4 SYNJ2BP TAMALIN TAP1 TELO2 TGM2 THUMPD3 TIMCC TLK2 TMEM139 TMEM97 TMPO TMPRSS4 TOB1 TP53 TRAF2 TRIM11 TRIM25 TRIM33 TRMT9B TRRAP TSC1 TSC2 TSR1 TTK TUBB3 UBAC1 UBE2D3 UBE2I UBE2T UBR5 UFM1 UPF1 USP9X UTP18 VAMP3 VANGL1 VANGL2 VCP VIRMA VPS52 WASHC2C WDR6 WHRN YBX1 YES1 YKT6 YTHDF1 YWHAB ZCCHC3 ZMYM5 ZNF227 ZNF746

Column: ppat.1013016.s001.xlsx-PhosphositePlus_RSK1-4-PSP_Search_Result_Legend
Genes (81): APAF1 ARHGAP31 ATF4 ATXN1 BAD CARHSP1 CASP8 CCT2 CDC25A CDC25B CDC25C CDC34 CDKN1B CHEK1 CIC CREB1 DAPK1 DEPTOR EEF2K EIF2AK2 EIF2S1 EIF4B EP300 EPHA2 ESR1 ETV1 FGFR1 FLNA FOS FOXN2 GMFB GSK3A GSK3B H2AX H2BC3 H3C1 ITGB4 KCNK3 LCP1 MAGI1 MAP3K5 MAPK7 METTL1 MITF MXD1 MYL12A NDRG2 NFATC4 NFKBIA NHERF1 OSTF1 PDCD4 PPP1R3A RANBP3 RELA REPS1 RIOK2 RPS6 RPS6KA1 RPS6KA2 RPS6KA6 RPTOR RRN3 SENP2 SLC9A1 SLC9A3 SOS1 SRF STAT3 STMN1 TBC1D4 TBX21 TERF2IP TH TINF2 TSC2 UBR5 VASP VGLL1 WWC1 YBX1

Column: ppat.1013016.s001.xlsx-PhosphositePlus_RSK1-4-
Genes (64): ATXN1 BAD CARHSP1 CASP8 CCT2 CDC25A CDC25B CDC25C CDC34 CREB1 DAPK1 DEPTOR EEF2K EIF2AK2 EIF2S1 EIF4B EP300 ESR1 ETV1 FGFR1 FLNA FOXN2 GMFB GSK3A GSK3B H2AX H2BC21 ITGB4 KCNK3 MAGI1 MAP3K5 MAPK7 METTL1 MYL12A NDRG2 NFATC4 NHERF1 OSTF1 PDCD4 PPP1R3A RANBP3 REPS1 RIOK2 RPS6KA2 RPS6KA6 SENP2 SLC9A1 SLC9A3 SOS1 SRF STAT3 STMN1 TBC1D4 TBX21 TERF2IP TH TINF2 TRIM24 TSC2 UBR5 VASP VGLL1 WWC1 YBX1
